Paper: PMC12709752
Source: Rummagene, which extracts columns of genes from supplementary tables. Genes are given as human symbols even where the study used another organism, and not in the table's order.

Column: 12989_2025_654_MOESM1_ESM.docx-0-Antibody
Genes (6): CD34, CD48, IL7R, KIT, PTPRC, SLAMF1
